Gene lists read by software from the paper's tables and supplementary files (Rummagene). Names were converted to human gene symbols, whatever the organism studied; row order is not kept.

Genes (9): ALKBH8, IL15, INPP4B, NTM, OPCML, PRDM5, SGMS2, SRP72, XIAP
Column: 13039_2022_610_MOESM1_ESM.docx-1-Genes_or_fused_genes
Caption: Chromosomal microarray analysis revealed a 9.76 Mb pathogenic deletion within 4p**1**  Additional file 1 Additonal genomic data

Paper: PMC9354344
